Source: Rummagene, which extracts columns of genes from supplementary tables. Genes are given as human symbols even where the study used another organism, and not in the table's order.

Genes (17): HMX1 C12orf57 TBL1XR1 H1-0 SUPT20H HSPB8 BBS9 C6 C4A C5 FOXRED1 PLAC8 C7 RLN2 C3 C9 C2
Column: e-70-00466.pdf-1-Unnamed_0

Paper: PMC4257421
